Source: Rummagene, which extracts columns of genes from supplementary tables. Genes are given as human symbols even where the study used another organism, and not in the table's order.

Genes (10): CTNNB1, TP53, FOS, MAPK3, FOXO1, MMP9, PXDN, AKT1, STAT1, JUN
Column: fimmu-16-1600713.nxml-Table_1-Name

Paper: PMC12197935
